Paper: PMC7226596
Source: Rummagene, which extracts columns of genes from supplementary tables. Genes are given as human symbols even where the study used another organism, and not in the table's order.

Column: biomolecules-10-00521.nxml--Antigen
Caption: All antibodies used were commercially available and are listed in **Table 2**  Antibodies used for immunofluorescence (IF) and Western blotting (WB)SLC5A3GAPDHSLC5A11CD3CD56CD68CD206SQSTM1
Genes (7): SQSTM1, SLC5A3, CD68, SLC5A11, MRC1, GAPDH, NCAM1
